Paper: PMC7077277
Gene lists read by software from the paper's tables and supplementary files (Rummagene). Names were converted to human gene symbols, whatever the organism studied; row order is not kept.

Column: viruses-12-00181.nxml--Gene
Caption: roles that DEAD-box helicases play in innate immunity and the modulation of viral infection (**Table 1**)  DEAD-box helicase relationships with viral infections. Interactions are categorized as pro-viral if they support viral replication, and they are categorized as anti-viral if they counteract viral infection either directly or by activating innate immune signaling. Viral countermeasures are listed if a viral component disrupts an otherwise antiviral interaction. Other categories of interactions including gene expression changes are listed in the otherwise implicated columnDDX1DDX3XDDX5DDX6DDX10DDX17DDX18DDX21DDX23DDX24DDX39DDX41DDX52DDX56DDX60DDX60L
Genes (16): DDX1 DDX10 DDX17 DDX18 DDX21 DDX23 DDX24 DDX39A DDX3X DDX41 DDX5 DDX52 DDX56 DDX6 DDX60 DDX60L
